Gene lists read by software from the paper's tables and supplementary files (Rummagene). Names were converted to human gene symbols, whatever the organism studied; row order is not kept.

Genes (695): RAP2B PRDX1 PCSK6 PGP KCNMA1 PTPRK CTNNA2 KIAA0319L GAA AP2A1 RAB6A SLC17A5 PIEZO1 SPNS1 GLOD4 SLC2A1 FN1 ATP11A TRIM47 ACO1 CD44 ARHGAP1 ACTN1 NIF3L1 PCNX3 SERPINH1 GDI2 NIBAN1 WARS1 ADAM15 BCHE AOX1 PRPF8 GAPDH THSD7A YWHAQ SACM1L SLC35B2 STMN1 DPYSL3 RRAS PLCB3 FZD1 SEPTIN6 LAMTOR1 WNT5A C2orf72 DYNC1I2 MDN1 ZW10 H1-4 IARS1 RAB35 SPTAN1 QPRT TTYH1 CXADR AKR1B1 SSRP1 SPCS2 DDX1 ANTXR2 SRSF3 GCDH PPM1F CAP1 CTNNA1 NID2 ERBB3 RPL23 PELI2 KYAT3 HSPA4 ACTR3 GNAI1 SCAMP2 RAB7A ROBO1 RFTN2 ALCAM CHMP1B LAMA5 SKIC3 SEPTIN11 CNN3 SMAD5 G6PD RPL10 TRA2B ITCH PGAM1 NOTCH3 ENG KIF23 SUMF2 YWHAE ALDH9A1 CORO1C IFNGR1 DHX30 MTHFD1 SUSD5 AP2B1 SLC9A1 FSCN1 VCP MMP14 CD276 ENPP6 GJA1 ROBO2 CADM1 HIP1 NRCAM NCAM2 GDI1 CNTNAP1 DDX5 PSMA5 PLXNA2 CNTN1 CRYZ NUDT5 SRGAP2 CAV1 CLIC1 RACGAP1 SPPL2B FLOT1 RPS16 CHADL LDLR SHCBP1 SRI BTN3A3 TMEM33 DERA SYT1 SEPTIN9 NDRG1 PROCR ADGRG6 SH3KBP1 MYBBP1A FH AHCYL2 EHD3 GNA14 CBS CLDND1 BIN1 MLC1 MPST PFN1 TPBG CAPN7 SNX2 PTPRG NTRK3 CAPZB CAPN6 DCBLD2 TPM3 LRIG1 THEM6 STIP1 UCHL1 ALDH16A1 PGM3 HARS1 GBP1 ATP1A3 CLTC ABHD16A SLC1A1 TSPAN3 NAA15 NIBAN2 PTPA RPL24 FARP2 SCARB2 FNBP1L AP2A2 LRRC8A AKR7A2 WDR18 CD109 ETF1 PDAP1 GYS1 ANXA11 TPI1 RPS9 VAT1 SND1 ARHGDIA DAAM1 PSPH RAP1GDS1 RPS19 UST OGT RSU1 GIPC1 CAD PYGL PKP4 RANBP1 NID1 GSPT1 BAIAP2 COL15A1 ITGB4 ITGA5 EGFR DCHS1 SLC46A1 CAST SLITRK2 CC2D1A VARS1 TUBB3 ACTR1A ROCK1 VIM COPS4 PLXNA3 AQR PGM1 GART RANGAP1 WDR1 SERPINE2 ROCK2 TSG101 AMPD2 THOC2 RICTOR SRGAP1 EPN2 MINK1 PSMB1 STX8 FAS PHLDB1 TJP1 DPYSL2 LGALS1 MARK2 GNAQ ANXA5 PTPRZ1 CAPN2 RAP2A NOTCH2 SLC20A2 AP2M1 NRP1 CD2AP CUL5 RALB TOM1 VPS4B DCTN2 CPNE3 MVB12B OLA1 RALA SUPT16H PROM1 CD9 BLMH CDK4 PREX1 SMC3 SLC29A2 PLXNB1 ANXA4 SULF2 PPIA CAB39 COPA CARS1 ARHGAP18 SEPTIN7 ABI2 EPHA4 NOP56 CEP55 SNX17 DNAAF5 MMP15 ACSL3 EPS15L1 VPS28 ACACA DECR1 YIF1A RAB13 NSF GNAS NOP2 HLA-B MANBA FGFBP3 SBF1 GSS MOXD1 ZDHHC5 SERINC5 MMP2 TPP2 CSNK1G3 ABCA2 TTYH2 MAP2K2 MDGA2 RIPOR1 SEC16A ATP6V0A2 LAMA4 SLC19A1 DIP2C SMARCA4 FARP1 PLOD2 BMPR1A MTAP YWHAB TTLL12 IGSF3 LDHA SPTBN1 CACNA2D1 MTOR VTA1 AKR1A1 MFGE8 QTRT2 GSR PARK7 GSTO1 IGFBP3 ATXN10 TPT1 PEBP1 CD99 RPS23 GNAI2 NOTCH1 RPL5 SRP68 ACAT2 TRIP10 SORL1 GOLIM4 GPM6B THY1 IGSF8 TSPAN9 DIP2B TOM1L1 CHMP2A STXBP1 MYO1E CSK BCR TECR CDK6 YWHAG NTN1 NRP2 TTC7B NLN FDPS LPAR1 ARPC5 PABPC1 VCL SRSF6 PLXNB3 ADH5 UBASH3B THBS2 GNB2 CPNE8 TPM4 NDRG2 PAFAH1B2 MAT2A BLVRA VPS13C NHERF2 TOLLIP HSPBP1 TF MVP RTCB DDX3X RPL35 GPI ASL LAS1L CHST14 APP SNX6 HACD3 CPS1 ENPP4 SLC2A3 LTA4H NOP58 FYN RDH11 PICALM ATP7A NUMB LRRC4B DAGLB NECTIN2 DOP1B STX12 PLAT PRKDC B4GAT1 SRSF7 XPNPEP1 RAB10 SARDH MATR3 CHP1 FBL NAGK GLUL GPC6 AKAP12 GGCT EFTUD2 PACSIN2 PSMA1 XPOT LRP6 FRYL GPM6A SLC16A10 ANXA6 HLA-A ABCF1 TRIO PDE6C RPS8 CSPG5 CDH2 EIF3I YBX1 PLS3 GNB1 CTNNB1 TPP1 FN3KRP WBP2 CNP BCAN UPF1 ITGB1 VASP KCNN4 ACTN4 RPS2 DPP10 GNPDA1 UMPS ATP13A3 HIP1R HNRNPM ACLY CTTN ACIN1 LGALS3 EHD2 ITGA6 NUDC B2M HNRNPU SRC DHX15 HSPH1 TGFBR3 SPAG9 TLN1 ATRN KIRREL1 CAND1 PPFIBP1 TXNRD1 TAGLN2 COL11A1 DNPEP ANKRD50 SLC7A5 ABCA3 PHGDH PFKP NEDD4 UBTD1 JUP BROX MAGED2 CALD1 LSAMP CHMP4B ALDH8A1 ANXA7 PAFAH1B1 YKT6 VPS4A CSNK1G2 EIF4A1 CSPG4 PTK2 ACTG1 PKM FLOT2 PSME1 PLP2 CUL2 SLC35F1 EPB41 ESYT2 UGGT2 ANXA1 RPS6KA3 SMURF2 GPR155 TENM3 CNKSR2 OSBPL8 SLC6A8 PES1 SLC52A2 GLB1 SET PLK1 CA14 PLXDC1 KIF14 SNRNP200 PACC1 ERGIC1 TNIK OSBPL11 CLCN5 MYADM PPP3CA ZC3HAV1 CPNE1 CAPZA2 TSPAN5 TRIM25 PLEKHA4 COL1A2 BIRC6 RPL6 STAMBP SRSF1 FLNA DHX9 VSNL1 L1CAM DPYD LGALS3BP TSPAN6 AGRN SLC44A1 SNTB1 MIB1 SCRN1 RPL10A SLC29A1 CAPN1 IQGAP3 EEF1D PIP5K1A GSN GNG12 EHD1 SNX18 DPYS CARM1 DDX21 USP9X FGF2 CAPZA1 MAP4K4 TSN NRDC S100A11 BCAM TSPAN7 LINGO1 ACSL4 PCDH1 ITGA3 EHD4 NXN LMF2 NAP1L4 PCCB DNAJC13 LYN RHOBTB3 P3H1 HNRNPR ACTR2 ALDOA FUBP1 DDAH2 DNM2 CKAP4 RNF149 SLC5A3 ATP8A1 PLOD3 ARVCF PRCP PLIN3 EPRS1 SH3BP4 ADAM22 HTRA1 IDH1 PODXL PSMA3 LGI2 MSN DPP9 PI4KA GBE1 ALDH2 RNPEP LPL HAPLN1 EPHA2 PCDHGC3 TFRC PLP1 GTPBP1 FMNL3 MYO1B AP2S1 EPB41L3 YWHAZ GPRC5B TMEM237 ITGA7 GSTP1 CDC37 SEC24C PRPF40A PCDH15 CNNM3 STX2 SDC1 RPL3 PDGFRA PARP1 RPS11 LRRC8B ABCC4 PALD1 SLC38A2 MGRN1 MYG1 CD320 RAB34 SOD1 NLGN3 PDCD6IP PELI1 MARCKS CYRIB PSME2 PAFAH1B3 P2RX7 CAPNS1 ADCY9 CEMIP2 KIF5B GNAI3 PTPN23 CACYBP LARS1 PSMD5 HSPG2
Column: nn3c11427_si_001.xlsx-adj_pval_0_05-Gene_names; nn3c11427_si_001.xlsx-adj_pval_0_05_and_log2FC_1-Gene_names

Genes (332): CNNM3 SH3BP4 ZW10 BIRC6 CEP55 DNAAF5 SARDH PARP1 NOP58 MFGE8 PLAT HSPG2 SMURF2 TOM1L1 SRGAP1 SLC1A1 SNX18 UPF1 ABCA3 GLB1 MLC1 AP2A2 TRA2B SUSD5 AGRN PLEKHA4 TTYH1 SLC44A1 TPP1 PCNX3 GAA ADGRG1 SUPT16H HIP1R TTYH2 GPM6A VPS4B PRCP CSNK1G2 MIB1 UGGT2 IARS1 ALDH8A1 VPS28 NLGN3 SBF1 THBS2 SLC7A5 THOC2 LYN ALCAM B4GAT1 PRPF8 BCHE ALDH2 DHX9 NTN1 PHLDB1 MINK1 SRGAP2 COL11A1 SLC46A1 P2RX7 ITCH RACGAP1 NOP2 GPM6B TOM1 ATP6V0A2 PCCB COL15A1 SRC TNIK EPS15L1 PLXNB3 RIPOR1 CHADL UMPS CPS1 PELI2 NSF NLGN4X NOP56 GPRC5B TRIM25 NEDD4 UBC RPS6KA3 RPS9 TECR AP2B1 MAP2K2 PALD1 AP2M1 ATP7A TRIO EFTUD2 SLC35F1 ANKRD50 RAP2A PI4KA STX8 KIAA0319L SNRNP200 FGFBP3 FLOT1 MTAP UBTD1 MMP15 FRYL VPS4A PDGFRA LGALS3BP DIP2B DPP10 SH3KBP1 ZC3HAV1 FMNL3 FBL FGF2 ADGRL3 PCDH1 PCSK6 ASL LAS1L AOX1 HAPLN1 PPFIBP1 SPNS1 SLC17A5 PLP1 LSAMP ADAM15 RICTOR SPCS2 ABCC4 SNTB1 SRSF7 ERBB3 PCDH15 SCARB2 PLOD3 SSRP1 SLC16A10 NUMB EPB41L3 LAMA4 CD9 UST PELI1 MATR3 PREX1 LMF2 GPR155 ACSL3 ERGIC1 CACNA2D1 WDR18 PYGL CNKSR2 CNTNAP1 DDX5 DIP2C PACSIN2 CSPG5 PIP5K1A GGT1 SKIC3 GLUD1 TMEM33 TOLLIP RPL6 MVB12B EHD1 IGSF8 CLCN5 DDX3X IQGAP3 LGI2 C2orf72 TTC7B ACIN1 EHD4 CORO7-PAM16 RHOBTB3 RAB6A AQR GIPC1 TF PRPF40A DAGLB THY1 PKP4 PLXNA3 EPB41 SLC29A2 RFTN2 RAP1GDS1 TSPAN6 HIP1 UCHL1 PLK1 TTLL12 SLC38A2 GYS1 ATP8A1 YIF1A STX12 PRSS1 AP2S1 CNP EPN2 CXADR ENPP6 RDH11 EIF3I CDK6 HNRNPR CNTN1 ITGA7 DDX21 LINGO1 ATP1A3 BCR NOTCH1 RPS2 PROM1 CA14 SLC35B2 SHCBP1 CDK4 EPRS1 ABCA2 DAAM1 SRSF6 KIF14 FARP2 PICALM CSK SERINC5 PACC1 ADCY9 BTN3A3 CD2AP PTPN23 MYO1E HTRA1 OGT VTA1 HNRNPU DOP1B MAGED2 TSPAN7 MDGA2 ACSL4 ATP11A AP2A1 CAPN7 TFRC RPS8 SMARCA4 MDN1 MANBA ARVCF FARP1 NDRG2 SORL1 PRKDC NID2 ACACA QPRT STAMBP CBS THEM6 LRRC8B PDE6C PLXNA2 LPL LARS1 KIF5B SULF2 AHCYL2 VPS13C XPOT RAP2B PES1 ENPP4 DHX30 DDX1 GNAI1 ABCF1 TSPAN3 FYN MYBBP1A NTRK3 SACM1L USP9X RNF149 HNRNPM CC2D1A PTPRZ1 PODXL PLOD2 SNX17 OSBPL11 DNAJC13 SRSF1 H2BC15 NXN APP SMC3 PDCD6IP SLC29A1 KIF23 OSBPL8 TSG101 LAMTOR1 BMPR1A SLC6A8 CHMP4B NHERF2 CLTC CAD CSPG4 SLITRK2 ADGRG6 DHX15 PLXNB1 SLC19A1 HACD3 SPPL2B SCAMP2
Column: nn3c11427_si_001.xlsx-PN_significant-BCAN

Genes (241): CPNE8 CAB39 LDLR CAPN2 VIM PSME2 GAPDH ACTR1A THSD7A ROBO1 ANXA6 PSPH RALA GNG12 FN3KRP GBE1 STMN1 PGM1 ACTR2 LGALS3 DCHS1 CAST SEC16A SLC2A3 PEBP1 CALM2 ADH5 CAPNS1 ANXA4 TUBB3 LPAR1 PTPA PPP3CA CAPN1 KCNMA1 ALDH16A1 ESYT2 BCAM SLC2A1 NRDC ITGA3 MARCKS CAPZB ANXA2 PSMD5 GJC1 ARPC5 PTPRG LRIG1 SNX6 DPP9 GJA1 CD44 CTNNB1 ACTR3 GBP1 HARS1 FZD1 AKR1A1 MYO1B NRCAM PFN1 UBASH3B SLC5A3 ARHGAP18 VASP NOTCH2 S100A11 MOXD1 TJP1 CD276 DDAH2 DPYSL3 PARK7 FLNA SCRN1 ALDOA KYAT3 SDC1 CAND1 GGCT PLS3 LRRC4B CADM1 ITGA6 ROCK1 BIN1 GDI1 CAPN6 NCAM2 TXNRD1 CTNNA2 CTTN CKAP4 NRP1 COL1A2 GSTO1 KIRREL1 GSTP1 TSN CD109 NECTIN2 CARS1 YKT6 CNN3 ARHGDIA ZDHHC5 PLXDC1 CAV1 PGAM1 GPC6 TSPAN5 CACYBP CHP1 TPM4 TSPAN9 RSU1 CD99 PLCB3 FAS FN1 MVP QTRT2 ARPC4-TTLL3 GLOD4 CORO1C CAP1 ABHD16A ANTXR2 NIBAN1 GSS DERA TGFBR3 DPYSL2 CAPZA1 FNBP1L TMEM237 PLIN3 L1CAM SEPTIN9 GNAS RAB34 SYT1 CDC37 NIBAN2 ARHGAP1 ANXA1 LDHA YWHAQ PDAP1 GLUL KCNN4 RALB G6PD ACO1 ITGB1 RAB13 SLC9A1 ACTN4 NDRG1 NOTCH3 TPI1 ENG MMP2 WNT5A VSNL1 IGSF3 TPT1 EGFR YWHAZ AMPD2 AKAP12 EHD2 TAGLN2 NID1 JUP CRYZ ACAT2 HSPH1 ACTN1 PTK2 DCTN2 SRI YWHAB GNAI3 TPM3 VAT1 PCDHGC3 PSME1 CYRIB PPM1F P3H1 FSCN1 PROCR ANXA5 HLA-B SLC20A2 ANXA11 TRIP10 CEMIP2 RRAS GNA14 TPBG SPTBN1 BLMH SUMF2 PPIA EPHA4 PKM GSN IGFBP3 NME1-NME2 BLVRA FDPS SPTAN1 FUBP1 STXBP1 SEPTIN11 DCTN1 SERPINH1 MYADM CUL2 CDH2 MMP14 YWHAG EPHA2 TENM3 ITGB4 LAMA5 LGALS1 BAIAP2 AKR7A2 VCL NAGK PAFAH1B2 ROBO2 NUDT5 CALD1 DCBLD2 ITGA5 TRIM47
Column: nn3c11427_si_001.xlsx-MES_significant-PRDX1

Paper: PMC10811755
